Paper: PMC3194210
Source: Rummagene, which extracts columns of genes from supplementary tables. Genes are given as human symbols even where the study used another organism, and not in the table's order.

Column: 1471-2105-12-S7-A2.nxml--SYMBOL
Caption: identified a total of 39 genetic elements in the region between markers D2Mit56 and D2Mit**1**  Candidate genes for alcohol preference on Chr 2ATF2SP3PDK1LNPCHRNA1ATP5G3TTN
Genes (6): ATP5MC3 PDK1 TTN CHRNA1 ATF2 SP3
